Paper: PMC7773686
Gene lists read by software from the paper's tables and supplementary files (Rummagene). Names were converted to human gene symbols, whatever the organism studied; row order is not kept.

Column: mmc2.xlsx-Control_mild-Gene
Caption: Supplementary data 2
Genes (2343): A1BG A1CF AARSD1 AASDH AASS ABAT ABI3 ABI3BP ABLIM2 ABLIM3 ABRA ABT1 ABTB2 ACE2 ACOXL ACP2 ACP3 ACP4 ACP5 ACP6 ACP7 ACR ACRBP ACRV1 ACSBG1 ACSBG2 ACSL6 ACSM1 ACSM2A ACSM2B ACTB ACTR3 ACVR1C ACVR2B ACVRL1 ADAD2 ADAM32 ADAMTSL5 ADAP2 ADAR ADARB1 ADARB2 ADD2 ADGRL4 ADGRV1 ADH1A ADH1B ADH4 ADH7 ADIG ADRB3 ADTRP AEBP1 AEN AFAP1L1 AFAP1L2 AGPAT4 AGR2 AGRP AGT AGTR1 AGTR2 AIF1L AIFM2 AIFM3 AIG1 AIM2 AIMP2 AIPL1 AIRE ALAS2 ALB ALDH1A1 ALDOB ALDOC ALG1 ALG10 ALG14 ALG1L2 ALG3 ALG6 ALG8 ALG9 ALK ALMS1 ALOX12 ALOX12B ALOX15B ALOXE3 ALPG ALPI ALPK2 ALPK3 ALPP ALS2CL ALX1 ALX3 ALX4 AMBN AMBP AMDHD1 AMDHD2 AMELX AMELY AMER1 AMER2 AMER3 AMH AMHR2 AMIGO1 AMIGO2 AMIGO3 AMOTL1 AMOTL2 AMPD1 AMPD2 AMPH AMTN AMY1A AMY1B AMY1C AMY2A AMZ1 ANAPC13 ANKS1B ANKS4B ANKS6 ANKUB1 ANLN ANO1 ANO10 ANO2 ANO3 ANO4 ANO5 ANO7 ANO8 ANO9 ANP32B ANP32D ANTXR2 ANTXRL ANXA1 ANXA10 ANXA13 ANXA2 ANXA8 ANXA8L1 ANXA9 AOC1 AOC2 AOC3 AOX1 AP1AR APOA4 APOA5 APOB APOBEC1 APOC2 APOC3 APOC4 APOF APOH APOL2 APOL3 APOL5 APOM AQP1 AQP10 AQP12A AQP12B ARG1 ARG2 ARGFX ARGLU1 ARHGAP5 ARHGDIB ARMC3 ARNT2 ARPC4-TTLL3 ARPIN-AP3S2 ARPP21 ARR3 ARRB1 ARRDC5 ARSB ARSF ARSH ARSI ARSJ ARSK ARSL ASB3 ASF1B ASGR1 ASGR2 ASIC1 ASIC2 ASIC3 ASIC4 ASIC5 ASIP ASMT ASMTL ASNS ASPA ASPDH ASPG ASPHD1 ASPHD2 ASPM ASPN ASPRV1 ASPSCR1 ASTL ASTN1 ASTN2 ASXL3 ASZ1 ATF7-NPFF ATOX1 ATP2B2 ATP2B3 ATP2C1 ATP4A ATP4B ATP5F1C ATP5F1E ATP5MG ATP6V0C ATP9B ATRIP ATRNL1 AURKB AURKC AVEN AVP AZIN2 AZU1 B3GALNT1 B3GNT5 BAALC BAAT BACE1 BACH2 BAG2 BAHCC1 BAHD1 BAIAP2L2 BAK1 BANF2 BARD1 BARHL1 BARHL2 BARX1 BARX2 BATF BATF2 BATF3 BAX BCL2A1 BCS1L BDKRB1 BDKRB2 BDNF BGN BHLHE40 BLOC1S6 BMF BMP1 BMP10 BMP15 BMP2 BMP4 BMP5 BMP6 BMP7 BMP8A BMP8B BMPER BMPR1B BMX BNC1 BORCS7 BPIFA1 BPIFB1 BPIFB6 BPIFC BPY2 BST1 BSX BTF3 BTG1 C12orf42 C12orf75 C19orf53 C1QA C1QL1 C1QL2 C1QL3 C1QL4 C1R C1S C2 C2CD4B C2CD4C C2CD4D C2orf66 C4A C4B C4BPA C4orf33 C4orf36 C4orf54 C5 C5AR2 C6 C7 C7orf33 C8A C8B C8G C9 C9orf85 CA1 CA10 CA11 CA14 CA3 CA4 CA6 CA7 CA9 CABLES1 CABLES2 CABP1 CABP2 CABP4 CABP5 CABP7 CABS1 CABYR CACNG7 CACNG8 CACTIN CAD CADM1 CADM2 CADM3 CADM4 CADPS CAGE1 CALB2 CALCA CALCB CALCR CALCRL CALD1 CALHM1 CALHM3 CALHM4 CALHM5 CALM1 CALM2 CALML3 CALML5 CALML6 CALN1 CALR3 CALY CAMK1 CAMK1G CAMK2A CAMK2B CAMK2G CAMK2N1 CAMK2N2 CAMK4 CAMKK1 CAMKK2 CAMKMT CAMKV CAMP CAMSAP3 CAMTA1 CAMTA2 CAND2 CAPG CAPN10 CAPN11 CARD9 CARMIL2 CARMIL3 CARNS1 CARTPT CASK CAST CATSPERT CBX4 CBX8 CBY2 CBY3 CC2D1A CC2D1B CC2D2B CCBE1 CCDC102B CCDC106 CCDC110 CCDC112 CCDC116 CCDC121 CCDC122 CCDC127 CCDC134 CCDC136 CCDC141 CCDC142 CCDC149 CCDC15 CCDC150 CCDC170 CCDC179 CCDC18 CCDC182 CCDC183 CCDC184 CCDC185 CCDC188 CCDC190 CCDC192 CCDC196 CCDC197 CCDC198 CCDC200 CCDC22 CCDC27 CCDC28B CCDC3 CCDC34 CCDC38 CCDC51 CCDC7 CCDC70 CCDC73 CCDC77 CCDC8 CCDC83 CCDC85A CCDC85C CCDC87 CCDC88A CCDC88B CCDC9 CCDC92B CCDC97 CCDC9B CCER1 CCER2 CCHCR1 CCIN CCK CCKAR CCKBR CCL1 CCL11 CCL13 CCL14 CCL16 CCL17 CCL18 CCL19 CCL2 CCL21 CCL22 CCL23 CCL24 CCL25 CCL26 CCL27 CCL3 CCL3L1 CCL3L3 CCL4 CCL5 CCL7 CCL8 CCM2L CCN1 CCN2 CCN3 CCN4 CCN5 CCN6 CCNI CCNL1 CCNP CCR1 CCR10 CCR2 CCR3 CCR4 CCR5 CCR6 CCR7 CCR8 CCR9 CCSER1 CCT8L2 CD101 CD109 CD14 CD160 CD163 CD163L1 CD164 CD177 CD19 CD2 CD300LF CD300LG CD34 CD3D CD3E CD4 CD40 CD40LG CD5 CD5L CD6 CD7 CD70 CD72 CD79A CD79B CD80 CD84 CD86 CD8A CD8B CD8B2 CD93 CD96 CD99 CDAN1 CDC14C CDC16 CDC20 CDC20B CDC25A CDC25B CDC25C CDC27 CDC42EP1 CDC42EP5 CDC45 CDC6 CDC7 CDC73 CDCA2 CDCA3 CDCA5 CDCA7 CDCA7L CDCA8 CDCP2 CDH10 CDH11 CDH12 CDH13 CDH15 CDH16 CDH17 CDH18 CDH19 CDH2 CDH20 CDH22 CDH23 CDH24 CDH4 CDH5 CDH6 CDH7 CDH8 CDH9 CDHR1 CDHR2 CDHR5 CDIP1 CDK1 CDK11A CDK11B CDK15 CDK18 CDK19 CDK2 CDK3 CDK4 CDK5 CDK5R1 CDK5R2 CDK5RAP1 CDKAL1 CDKL1 CDKL2 CDKL3 CDKL4 CDKN2C CDKN3 CDO1 CDON CDPF1 CDR2L CDRT15 CDRT15L2 CDS2 CDSN CDT1 CDX1 CDX2 CDX4 CEBPD CECR2 CEP295NL CEP41 CEP43 CEP44 CEP55 CEP85L CETN2 CFAP144 CFAP206 CFAP53 CFAP54 CFAP90 CFI CFTR CGA CGAS CGB1 CGB2 CGB3 CGB5 CGB7 CGB8 CGNL1 CGREF1 CH25H CHAC2 CHLSN CHMP5 CHST8 CHSY3 CHTF18 CHURC1-FNTB CIART CIB1 CIB2 CIB3 CIB4 CIDEA CIDEB CIDEC CILP CILP2 CIMAP1C CIMAP1D CIMAP3 CIMIP1 CIMIP5 CIP2A CISD2 CIT CITED1 CITED2 CKAP2L CKB CKLF CKLF-CMTM1 CKM CKMT1A CKMT1B CKMT2 CKS1B CLASP1 CLASRP CLC CLCA1 CLCA2 CLCA4 CLCF1 CLCN1 CLCN2 CLCN4 CLCN5 CLCN6 CLCN7 CLCNKA CLCNKB CLDN11 CLDN14 CLDN15 CLDN17 CLDN18 CLDN19 CLDN2 CLDN20 CLDN22 CLDN24 CLDN25 CLDN3 CLDN34 CLDN5 CLDN6 CLDN8 CLDN9 CLDND2 CLEC10A CLEC11A CLEC12A CLEC12B CLEC14A CLEC17A CLEC18A CLEC18B CLEC18C CLEC19A CLEC1A CLEC1B CLEC2A CLEC2L CLEC3A CLEC3B CLEC4C CLEC4D CLEC4E CLEC4F CLEC4G CLK3 CLN5 CLXN CMKLR2 CMTM5 CMTR1 CMYA5 CNBD1 CNBD2 CNBP CNDP1 CNFN CNGA1 CNGA2 CNGA3 CNGB1 CNGB3 CNIH2 CNIH3 CNKSR2 CNKSR3 CNMD CNN1 CNN3 CNNM1 CNNM2 CNOT12 CNPPD1 CNPY1 CNPY4 CNR1 CNRIP1 CNTD1 CNTF CNTFR CNTN1 CNTN2 CNTN3 CNTN4 COMMD6 COX4I1 COXFA4 CPA3 CPA4 CPA5 CPA6 CPAMD8 CPB1 CPB2 CPE CPEB1 CPEB2 CREB3L3 CREB3L4 CREB5 CREG2 CRELD1 CRH CRHR1 CRHR2 CRIP1 CRIP3 CRIPT CRISP1 CRISP2 CRISP3 CRISPLD2 CRLF1 CRLF2 CRMP1 CRNN CRYAA CSDC2 CSF1 CSF1R CSF2 CSF2RA CSF3 CSGALNACT1 CSH1 CSH2 CSHL1 CSKMT CSMD1 CSMD2 CSMD3 CSN1S1 CSN2 CSTB CTF1 CTSS CUL7 CUL9 CUTC CUX2 CUZD1 CWC27 CWH43 CX3CR1 CXCL10 CXCL11 CXCL12 CXCL13 CXCL14 CXCL17 CXCL3 CXCL5 CXCL6 CXCL8 CXCL9 CXCR3 CXCR5 CXorf49 CXorf49B CXorf51A CXorf51B CXorf58 CXorf65 CXorf66 CYB561D1 CYBRD1 CYGB CYLC1 CYLC2 CYS1 CYSLTR1 CYSLTR2 CYSRT1 CYSTM1 CYTH3 CYTL1 DAAM2 DAB1 DAB2 DAB2IP DACH1 DACH2 DACT1 DACT2 DACT3 DAGLA DAGLB DAND5 DAO DAOA DAP DAPK2 DAPK3 DARS2 DAZ1 DAZ2 DAZ3 DCAF1 DCAF5 DDC DDI1 DDIAS DDIT4L DDN DDO DDR2 DDTL DEFA1 DEFA1B DEFA3 DEFA4 DEFA5 DEFA6 DERL3 DES DET1 DGAT1 DGAT2 DGAT2L6 DGCR8 DGKB DGKD DGKG DGKI DGKK DGKQ DHCR7 DHDH DHFR2 DHODH DHRS1 DHRS11 DHRS12 DHRS13 DHRS2 DHRS4 DHRS4L2 DHRS7C DHX16 DHX35 DHX37 DIAPH2 DIAPH3 DIO1 DIO2 DIO3 DISP1 DISP2 DISP3 DKK1 DKK2 DKK3 DKK4 DKKL1 DLC1 DLEU7 DLG2 DMAC2L DMBT1 DMBX1 DMC1 DMGDH DMKN DMP1 DMPK DNA2 DNAAF19 DNAH14 DNAH17 DNAI4 DNMT3A DNMT3B DNMT3L DNTT DOC2A DOCK3 DOCK4 DOCK6 DOHH DOK1 DOK2 DOK4 DOK5 DOK6 DOK7 DOLPP1 DPAGT1 DPEP1 DPEP2 DPEP2NB DPEP3 DPF1 DPF3 DPH6 DPP10 DPP4 DPP6 DPP9 DPYSL4 DPYSL5 DQX1 DRAXIN DRC2 DRD1 DRD2 DRD3 DRD4 DSTN DUSP1 DUSP28 DYNLL1 EDA EEF1A1 EEF1B2 EEF1G EEF2 EFNA5 EFNB1 EFNB2 EFNB3 EFR3B EFS EGF EIF1 EIF2S2 EIF2S3 EIF3D EIF3E EIF3H EIF3L EIF4G2 EIF5 ELF4 ELL ELMOD1 ELN ELOA2 ELOVL1 ELOVL2 ELOVL3 ELOVL4 ELOVL6 ELOVL7 ELP4 ELP6 ELSPBP1 EMB EMC1 EMC10 EMC9 EMCN EME1 EMG1 EMID1 EMILIN1 EMILIN2 EMILIN3 EML3 EML5 EML6 EMX1 EMX2 EN1 EN2 ENAM ENDOD1 ENDOU ENDOV ENG ENGASE ENHO ENO2 ENO3 ENOX1 ENPEP ENPP1 ENPP2 ENPP5 ENPP6 ENPP7 ENTHD1 ENTPD2 ENTPD8 ENTR1 EOMES EPB41 EPB41L2 EPB41L3 EPB41L5 EPB42 EPGN EPHA1 EPHA10 EPHA3 EPHX3 EPHX4 EPM2A EPN1 EPO EPOP EPOR ERO1B ERP27 ERVFRD-1 ERVMER34-1 ERVV-1 ERVV-2 ESAM EVI2B EXT2 EXTL1 EXTL3 EYS EZHIP EZR F10 F11 F12 F13A1 F13B F2 F2RL2 F2RL3 F5 F7 F8 F8A1 F8A2 F8A3 F9 FABP7 FABP9 FADS1 FADS2 FADS6 FAH FAM216B FAM221A FAM228B FAM229B FAM241A FAM81B FAS FASLG FASTKD1 FASTKD3 FAT2 FAT3 FAT4 FATE1 FAU FAXC FBF1 FBLL1 FBLN1 FBLN2 FBLN7 FBN1 FBN2 FBN3 FBP2 FBRSL1 FBXL16 FBXL19 FBXL22 FBXL6 FBXL7 FBXO10 FBXO16 FBXO17 FBXW10B FCN1 FCN2 FCN3 FCRL3 FCRL4 FCRL6 FCRLA FCRLB FDCSP FDX2 FDXACB1 FDXR FEN1 FER1L5 FERD3L FGF22 FGF23 FGF3 FGF4 FGF6 FGF7 FGF8 FGF9 FGFBP1 FGFBP2 FGFBP3 FGFR1 FGFR2 FGFR4 FGG FGL1 FHDC1 FHIT FHL1 FHL3 FHL5 FHOD1 FHOD3 FIBCD1 FIBIN FIGLA FIGN FIGNL1 FIGNL2 FILIP1L FITM1 FJX1 FKBP10 FKBP1B FKBP2 FKBP6 FKBP7 FKBPL FKRP FKTN FLAD1 FLG FLG2 FLNC FLRT2 FLT1 FLT3 FLT4 FLVCR2 FMC1-LUC7L2 FMN1 FMN2 FMNL3 FMO1 FMO3 FMO4 FMOD FMR1NB FN1 FN3K FN3KRP FNDC1 FNDC10 FNDC4 FNDC5 FNDC7 FNDC8 FNDC9 FNTA FNTB FOS FOXA1 FOXE1 FOXE3 FOXF1 FOXF2 FOXH1 FOXI2 FOXI3 FOXJ2 FOXK1 FOXK2 FOXL1 FOXL2NB FOXM1 FOXN1 FOXN4 FOXO3B FOXO4 FOXO6 FOXP3 FOXP4 FOXQ1 FOXR1 FOXR2 FOXRED1 FOXRED2 FOXS1 FPGS FPGT-TNNI3K FRAS1 FRAT1 FREM1 FREM2 FREM3 FRG2 FRG2B FRG2C FRMD1 FRMD3 FRMD4A FRMD5 FRMD6 FRMD7 FRMPD1 FRMPD3 FRMPD4 FRRS1 FRRS1L FRS3 FRY FRZB FSBP FSCB FSCN2 FSCN3 FSD1 FSD2 FSHB FSHR FST FSTL3 FSTL4 FTCD FTCDNL1 FTH1 FTL FXYD2 FXYD4 FXYD6 FXYD6-FXYD2 GABARAP GADD45B GAPDH GATA3 GATA4 GATA5 GATA6 GATB GATD3 GBA3 GBGT1 GBP7 GBX1 GBX2 GC GCAT GCC1 GCDH GCG GCGR GCK GCKR GCM1 GCM2 GCNA GCNT2 GCNT4 GCNT7 GCOM1 GCSAM GCSAML GDAP1 GDAP1L1 GDF1 GDF11 GDF6 GDF7 GDF9 GFAP GGA3 GGACT GGCX GGH GGN GGT1 GGT5 GMPR GNA12 GNA13 GNAI1 GNAO1 GNAS GNAT1 GNAT2 GNAT3 GNAZ GNB1 GNB1L GNB3 GNB5 GNE GNG11 GNG12 GNG13 GNG3 GNG4 GNG5 GNG7 GNG8 GNGT1 GNGT2 GNL1 GNLY GOSR2 GOT1L1 GP1BA GP2 GP5 GP6 GP9 GPA33 GPAM GPC5 GPC6 GPD1 GPER1 GPHA2 GPHB5 GPHN GPIHBP1 GPKOW GPLD1 GPM6A GPNMB GPR101 GPX4 GRHPR GRIA1 GRIA2 GRIA3 GRIA4 GSTA1 GSTA2 GZMH GZMK GZMM H1-1 H1-3 H1-6 H1-7 H2AZ1 H3-3A HACL2 HAPSTR1 HECW1 HECW2 HEG1 HELQ HELT HELZ2 HERC1 HFE HID1 HIF3A HIGD1B HIGD1C HIGD2B HINT1 HIP1 HIPK1 HIPK3 HIPK4 HIRA HIRIP3 HIVEP3 HJURP HJV HK2 HK3 HKDC1 HLA-DOA HLA-DOB HLA-DPA1 HLA-DPB1 HLA-DQA1 HLA-DQB1 HLA-DRA HLA-DRB5 HLA-G HLX HMGN2 HNRNPA1 HNRNPA2B1 HNRNPA3 HNRNPD HOATZ HOXA11 HOXA13 HOXA2 HPSE HPSE2 HPX HR HRC HRCT1 HRG HRH1 HRH2 HRH3 HSF4 HSF5 HSFX1 HSFX2 HSFX3 HSFX4 HSFY1 HSFY2 HSP90AA1 HSP90AB1 HSPA12A HSPA12B HSPA13 HSPA1L HSPA6 HSPA8 HSPB2 HSPB3 HSPB6 HSPB7 HSPB9 HSPE1 HSPE1-MOB4 HSPG2 HTN1 HUS1 HUS1B HYAL1 HYAL3 HYAL4 HYLS1 HYOU1 IAPP IBA57 IBSP ICAM4 ICAM5 ICOSLG ID2 IDH3G IDI2 IDO1 IDO2 IDUA IER5L IFFO1 IFI27L1 IFI35 IFI44 IFI6 IFIH1 IFIT1 IFIT1B IFIT2 IFITM1 IFITM10 IFITM2 IFITM5 IFNA1 IFNA10 IFNA13 IFNA14 IFNA16 IFNA17 IFNA2 IFNA21 IFNA4 IFNA5 IFNA6 IFNA7 IFNA8 IFNB1 IFNE IFNG IFNK IFNL1 IFNL2 IFNL3 IFNL4 IFNLR1 IFNW1 IFRD2 IFT122 IFT25 IFT57 IGDCC3 IGDCC4 IGF1 IGF2 IGF2BP1 IGF2BP3 IGF2R IGFALS IGFBP1 IGFBP2 IGFBP6 IGFBP7 IGFBPL1 IGFL1 IGFL2 IGFL3 IGFL4 IGFN1 IGHMBP2 IGL IGLL1 IGLON5 IGSF1 IGSF11 IGSF21 IGSF22 IGSF23 IGSF3 IGSF5 IGSF8 IGSF9 IGSF9B IHH IHO1 IKBKE IKBKG IKZF4 IL10 IL10RA IL11 IL11RA IL12A IL12B IL12RB1 IL12RB2 IL13 IL13RA2 IL15 IL15RA IL16 IL17A IL17B IL17C IL17D IL17F IL17RA IL17RB IL17RD IL17RE IL17REL IL18BP IL18R1 IL19 IL1A IL1R2 IL1RAPL1 IL1RAPL2 IL2 IL20 IL20RA IL20RB IL21 IL21R IL22 IL22RA1 IL22RA2 IL23A IL23R IL24 IL25 IL26 IL27 IL27RA IL2RA IL2RB IL2RG IL3 IL31 IL31RA IL33R IL34 IL36A IL36B IL36G IL36R IL36RN IL37 IL38 IL3RA IL4 IL4I1 IL5 IL6R IL6ST IL7 IL9 IL9R ILDR1 ILDR2 ILKAP IMMP2L IMPDH1 IMPG1 IMPG2 INA INAFM1 INAFM2 INCA1 INCENP INF2 ING2 ING3 ING5 INHA INHBA INHBC INHBE INKA1 INKA2 INMT INO80E INPP4A INPP5A INPP5F INPP5J INPP5K INS INS-IGF2 INSC INSIG2 INSL3 INSL4 INSL5 INSL6 INSM1 INSM2 INSRR INSYN1 INSYN2A INSYN2B INTS2 INTS3 IRAK1BP1 IRF3 IRF5 IRF7 IRX3 ITGA1 ITGA10 ITGA11 ITGA2B ITGA5 ITGA7 ITGA8 ITGA9 ITGAD ITGAE ITGAM ITGB1BP2 ITGB3 ITGB6 ITGB7 ITGBL1 ITIH1 ITIH2 ITIH3 ITIH4 ITIH5 ITIH6 ITLN1 ITLN2 ITPKA ITPKB ITPR1 ITPRID1 ITPRIP ITPRIPL1 ITPRIPL2 ITSN1 JAG2 JAKMIP1 JAKMIP2 JAKMIP3 JAM2 JAM3 JCAD JCHAIN JDP2 JMJD6 JMJD7 JMJD7-PLA2G4B JPH1 JPH2 JPH3 JPH4 JRK JRKL JSRP1 KALRN KANK2 KANK3 KANK4 KIAA1328 KLF10 KLF15 KLF6 KNG1 KPNA5 KRT17 KRT5 KRT8 KRTAP5-4 KRTDAP KSR1 KSR2 KY KYAT1 L1CAM L1TD1 LAMTOR5 LANCL3 LAPTM5 LARGE1 LARGE2 LARP1B LBP LCN6 LCN8 LCN9 LCNL1 LCP1 LCT LCTL LDB2 LDB3 LDHA LEP LEPR LIF LIG1 LITAF LMTK1 LOC102724197 LOC102724971 LRGUK LRRIQ1 MAP1LC3B MAP2K3 MAP2K6 MAP2K7 MAP3K14 MAP3K15 MAP3K20 MAP3K21 MAP3K6 MAP3K7CL MAP3K9 MAP4K2 MAP6D1 MAP7D2 MAP7D3 MAPDA MAPK11 MAPK12 MAPK4 MAPK7 MAPK9 MAPKBP1 MAPT MARK4 MARVELD1 MAS1 MAS1L MASP1 MASP2 MAST1 MASTL MAT1A MATK MATN1 MATN2 MATN3 MATN4 MBNL1 MEIG1 MEIKIN MEIOB MEIOC MEIS3 MELK MELTF MEN1 MEOX1 MEOX2 MICAL2 MICALL1 MICALL2 MICB MICOS10-NBL1 MIEF2 MIF MIPOL1 MMP2 MMP20 MMP21 MMP23B MMP24 MMP25 MMP26 MMP27 MMP28 MMP3 MMP7 MMP8 MMP9 MMRN1 MMRN2 MN1 MND1 MNX1 MOB3B MOB3C MOBP MOCS1 MOG MOGAT1 MOGAT2 MORC4 MORF4L1 MORN2 MPIG6B MPL MPO MPP2 MPP3 MPP4 MPPED1 MPPED2 MPZ MRAP MRAS MRC1 MRC2 MRGBP MRM1 MRM3 MRO MROH1 MRPS31 MS4A1 MTRFR MUC16 MUC3A MUC4 MUC5AC MUC6 MUC7 MUCL3 MUL1 MYC MYL12A MYL12B MYL6 NAMPT NAP1L1 NBPF9 NCBP3 NCOA4 NDUFA2 NDUFB10 NDUFB2 NDUFS5 NEDD4 NEK10 NFATC3 NFE2L2 NFKBIA NFKBIZ NLRP1 NODAL NRSN1 NSA2 NSG2 NTS NUCB2 NXF2B NXF3 NXNL1 NXPE1 ODF4 OMG ORC4 ORC6 OSTN OTC OTOA OTOF OTOG OTOGL OTOL1 OTOP1 OTOP2 OTOP3 OTOR OTOS OTP P2RY6 P2RY8 PABPC1 PAIP2 PCBP1 PCBP2 PCSK5 PDGFA PDGFB PDGFRA PDGFRB PDLIM1 PELI1 PERP PFDN5 PHB2 PI4KA PICALM PIERCE1 PIK3R2 PITX2 PJA2 PLCG2 PLG PLLP PLOD1 PNRC1 POLR1G PPDPF PPEF2 PPIA PPP1CB PPP1CC PPP2CB PRDX3 PRDX5 PRDX6 PRLR PROC PROCR PROM1 PSMD8 PTBP3 PTP4A2 PTRHD1 PUM2 RAB11A RAB6A RAB7A RAC2 RACK1 RBL1 RCOR2 REDIC1 RELT RESF1 RFX6 RHOA RHOB RNF11 RP1 RPAP2 RPL10 RPL10A RPL11 RPL12 RPL13 RPL13A RPL15 RPL17 RPL17-C18orf32 RPL18 RPL18A RPL19 RPL21 RPL23 RPL23A RPL24 RPL26 RPL27 RPL27A RPL28 RPL29 RPL3 RPL30 RPL31 RPL32 RPL34 RPL35 RPL36A RPL37 RPL37A RPL38 RPL4 RPL41 RPL5 RPL6 RPL7 RPL7A RPL8 RPL9 RPLP0 RPLP1 RPLP2 RPS10 RPS11 RPS12 RPS14 RPS15 RPS15A RPS16 RPS17 RPS18 RPS19 RPS2 RPS20 RPS23 RPS25 RPS26 RPS27 RPS27A RPS28 RPS3A RPS4X RPS5 RPS6 RPS7 RPS8 RPSA RSPH1 S100A11 S100A14 SAMD9L SARDH SARM1 SARS2 SBSPON SCAI SDCBP SELENOK SEPHS2 SERP1 SERPINB3 SERPINC1 SERPIND1 SERPINE1 SERPINF2 SET SH3BGRL SLC16A3 SLC25A24 SLC25A3 SLC25A30 SLC25A36 SLC25A43 SLC25A6 SLC38A2 SLTM SMAD1 SMAD6 SMAD7 SMDT1 SMIM26 SMS SMURF1 SNRPD2 SNTN SNX3 SNX5 SOCS7 SOD1 SOD2 SON SPA17 SPACDR SPAG6 SPATA18 SPATA31H1 SPINK1 SPMIP4 SPMIP6 SPP1 SRP14 SRRM2 SSU72 ST13 STATH STEEP1 STK17B STOML3 SULT1B1 SUMO2 TAB1 TAB2 TACSTD2 TAF4 TAF4B TAF5 TAF7 TAF7L TAFA1 TAFA2 TAGLN2 TAX1BP1 TBC1D14 TBC1D8B TBCA TEKTL1 TEX101 TEX51 TEX52 TEX53 TEX55 TEX9 TF TFAP2A TFAP2B TFAP2D TFAP2E TFB1M TFF3 TFPI TGFB1I1 TGFB2 TGFB3 TGFBR3 TGFBR3L TGIF2 TGIF2-RAB5IF TGIF2LX TGIF2LY TGM1 TGM3 TGM4 TGM5 TGM6 TH THBS2 THBS4 THPO TIGD1 TIMP2 TIPE2 TIPE3 TIRAP TLR4 TLR5 TLR9 TMA7 TMBIM6 TMC5 TMEM128 TMEM129 TMEM212 TMEM45A TMPRSS3 TMSB4Y TMTC1 TMTC4 TNF TNFAIP6 TNFRSF10A TNFRSF10D TNFRSF11A TNFRSF11B TNFRSF12A TNFRSF13B TNFRSF14 TNFRSF17 TNFRSF18 TNFRSF25 TNFRSF4 TNFRSF6B TNFRSF8 TNFRSF9 TNFSF11 TNFSF12 TNFSF12-TNFSF13 TNFSF14 TNFSF15 TNFSF18 TNFSF4 TNFSF8 TNFSF9 TNIK TNIP3 TNK1 TNK2 TNNT3 TNP1 TNP2 TNR TOMM7 TP53 TP53AIP1 TP53RK TP53TG3 TP53TG3B TP53TG3C TP53TG3D TP53TG5 TPT1 TRIB1 TRIM2 TRIM25 TRIM69 TSG101 TSLP TSPAN1 TSPAN19 TUBA1A TUBB TUBB4B TWF1 UBB UBC UBE2T UBE2U UBIAD1 UBL4B UBQLN2 UCP2 UFC1 UGT2A1 UQCR11 UQCRQ VAPA VIM VWF WDPCP WDR38 WDR86 WSCD1 WSCD2 WT1 WTIP YBX1 YBX3 YWHAB YWHAZ ZC2HC1A ZFAND5 ZFP36L1 ZMYND10 ZNF207 ZNF318 ZNF440 ZNF487 ZNF664 ZNF721 ZNF91 ZYG11A

Column: mmc2.xlsx-Common_Positively_regulated-Gene_name
Caption: Supplementary data 2
Genes (422): A1BG A1CF ACE2 ACVR1C ACVR2B ACVRL1 ALOX12 ALOX15B ALOXE3 ALPG ALPI ALPK2 ALPK3 ALPP ALS2CL ALX4 AMHR2 AOX1 BAAT BACE1 BCS1L BMP1 BMP10 BMP2 BMP6 BMP7 BMP8A BMP8B BMPER BMPR1B C1R C1S C2 C4A C4B C5 C5AR2 C6 C7 C8B CATSPERT CCL2 CCL22 CCL25 CCL3L1 CCR5 CCR7 CD40 CD70 CDC6 CDCA2 CDCA3 CDCA5 CDCA7 CDCP2 CDH10 CDH11 CDH12 CDH15 CDH16 CDH17 CDH18 CDH19 CDH20 CDH22 CDH24 CDH4 CDH5 CDH6 CDH7 CDH8 CDH9 CDHR1 CDHR2 CDHR5 CDK1 CDK11B CDK15 CDK18 CDK2 CDK3 CDK5R1 CFI CLCF1 CLCN2 CLCN4 CLCN5 CLCN6 CLCN7 CLCNKA CLCNKB CLDN14 CLDN15 CLDN19 CNGA3 CNGB1 CNGB3 CNIH2 CNIH3 CNOT12 CNTFR CSF1 CSF1R CSF2RA CTF1 CXCL12 CXCL9 CYB561D1 CYGB CYLC2 CYSLTR2 CYTH3 DAAM2 DAB1 DAB2 DAB2IP DCAF5 DDC DDIAS DDR2 DERL3 DES DET1 DGAT1 DGCR8 DGKB DIO1 EDA EGF ELOVL1 ELOVL2 ELOVL3 ELOVL6 ELOVL7 ELP4 EMC1 EMC10 EMCN EMG1 EMILIN1 EMILIN3 EML3 EML5 EMX2 ENDOD1 F11 F12 F13A1 F2 F2RL2 F5 F7 F8 FASLG FDXACB1 FDXR FER1L5 FIGN FIGNL1 FIGNL2 FILIP1L FKBP10 FKBP2 FKBP6 FKRP FKTN FLAD1 FLG2 FLNC FLRT2 FLT1 FLT3 FLT4 FOXO3B FOXO4 FOXP3 FOXP4 FOXRED1 FOXRED2 FPGS FPGT-TNNI3K FRAS1 FREM1 FREM2 FREM3 FRG2C FRMD1 FRMD4A FRMD5 FRMPD1 FRMPD3 FRMPD4 FRRS1 FRRS1L FRS3 FRY FRZB FSCN2 FSCN3 FSD1 FSD2 FST FSTL3 FSTL4 FTCDNL1 GDF11 GDF6 GDF7 GDF9 GFAP HACL2 HELQ HELZ2 HERC1 HLA-DOB HLA-G IFIH1 IFITM10 IFNLR1 IGDCC3 IGF1 IGF2 IGF2BP1 IGF2BP3 IGF2R IGFBPL1 IGFL2 IGFL4 IGFN1 IGHMBP2 IGLON5 IGSF1 IGSF11 IGSF21 IGSF22 IGSF3 IGSF5 IGSF9 IGSF9B IHH IKBKE IKBKG IKZF4 IL10RA IL11 IL11RA IL12B IL12RB1 IL12RB2 IL15RA IL16 IL17RA IL17RB IL17RD IL17RE IL18BP IL18R1 IL19 IL1A IL1R2 IL20RB IL21R IL22RA1 IL23R IL27RA IL2RA IL2RB IL31RA IL33R IL34 IL36R IL36RN IL3RA IL6R ILDR2 IMPDH1 IMPG2 INAFM2 INCA1 INCENP INF2 ING5 INHBA INHBC INHBE INSC INSIG2 INSL4 INSRR INSYN1 INSYN2A IRF3 IRF5 IRF7 ITGAM ITGB3 ITGB6 ITGB7 ITGBL1 ITIH1 ITIH2 ITIH3 ITIH4 ITIH5 ITIH6 ITLN1 ITPKB ITPR1 ITPRID1 ITPRIPL1 ITPRIPL2 ITSN1 JAG2 JAKMIP1 JAKMIP2 JAKMIP3 JAM2 JAM3 JCAD JDP2 JMJD6 KNG1 LANCL3 LARGE1 LARGE2 LARP1B LBP LCT LEP LEPR LIF LIG1 MAP2K6 MAP2K7 MAP3K15 MAP3K20 MAP3K6 MAP3K7CL MAP3K9 MAP4K2 MAP7D2 MAPK11 MAPK4 MAPK7 MASP1 MMP2 MMP21 MMP28 MPL MYC NLRP1 NODAL P2RY6 P2RY8 PDGFA PDGFB PDGFRA PDGFRB PIK3R2 PITX2 PLG PRLR PROC PROCR RBL1 RELT SERPINC1 SERPIND1 SERPINE1 SERPINF2 SMAD1 SMAD6 SMAD7 SMURF1 SOCS7 SPP1 TAB1 TF TFAP2A TFAP2D TFAP2E TFB1M TGFB1I1 TGFB2 TGFB3 TGFBR3 TGM1 TGM3 TGM4 TGM5 TGM6 THBS2 THBS4 THPO TIRAP TLR4 TLR5 TLR9 TMTC1 TMTC4 TNFRSF10D TNFRSF11A TNFRSF25 TNFRSF8 TNFRSF9 TNFSF11 TNFSF15 TNFSF9 TNIK TNIP3 TNK1 TNK2 TNR TP53 TP53AIP1 TP53TG3B TP53TG3C TP53TG3D TSLP UBIAD1 VWF ZYG11A

Column: mmc2.xlsx-Common_Negatively_regulated-Gene_name
Caption: Supplementary data 2
Genes (127): ACTB BLOC1S6 BTF3 CALM1 CALM2 CCDC170 CCNI CETN2 CIMAP3 CIMIP1 DSTN DYNLL1 EEF1A1 EEF1B2 EEF2 EIF1 FAM216B FAU FOXA1 FTH1 FTL GAPDH GNAS GNB1 GPX4 GSTA1 H3-3A HINT1 HIPK3 HLA-DQA1 HLA-DRA HNRNPA1 HOATZ HSP90AA1 HSP90AB1 HSPA8 IGFBP7 LAPTM5 MIPOL1 MYL6 NFE2L2 OMG PABPC1 PCBP1 PCBP2 PDLIM1 PFDN5 PLCG2 PNRC1 PPIA PPP1CB PPP2CB PRDX5 PRDX6 RACK1 RHOA RPL10 RPL10A RPL11 RPL12 RPL13 RPL13A RPL15 RPL17 RPL18 RPL18A RPL19 RPL21 RPL23 RPL23A RPL26 RPL27 RPL3 RPL30 RPL31 RPL32 RPL34 RPL35 RPL36A RPL37A RPL4 RPL41 RPL5 RPL6 RPL7A RPL8 RPLP0 RPLP1 RPLP2 RPS11 RPS12 RPS14 RPS15 RPS15A RPS16 RPS17 RPS18 RPS2 RPS20 RPS23 RPS25 RPS27 RPS27A RPS3A RPS4X RPS6 RPS8 RPSA S100A11 SH3BGRL SNX3 SPA17 SRP14 ST13 SUMO2 TMEM45A TPT1 TUBA1A UBB UBC VAPA YBX1 YWHAB YWHAZ ZNF207 ZNF664 ZNF91
